Paper: PMC11579499
Gene lists read by software from the paper's tables and supplementary files (Rummagene). Names were converted to human gene symbols, whatever the organism studied; row order is not kept.

Column: 41598_2024_79150_MOESM16_ESM.xlsx-Upstream_regulators-Upstream_Regulator
Genes (352): PLIN1, ARRDC3, ACSL1, CYP2J2, PRLR, VAMP8, DHTKD1, NGFR, GPR12, ADCY5, LCP2, PHPT1, PICK1, AZGP1, HK1, HDC, GAL, WWOX, PRLHR, ITGA1, APPL1, APOC1, CLCN3, TSHR, CUEDC2, CYB5R4, UCP1, SLC9B2, CYP4F2, ERCC1, FBP1, SLC22A6, USP19, STPG4, ACADM, DDAH2, AGRP, BGLAP, FABP5, ACP1, GRIN1, EIF6, MAPK13, PROX1, PMCH, SIDT2, ASIP, BLVRA, ATXN2, ELOVL5, RPTOR, SLC25A25, AP1M2, DUSP6, HSD11B2, TK2, PTPRN, HTR1B, SIRT5, MGAT4A, STX1A, HNF4G, DGAT1, GNAO1, CDK5RAP1, NUAK1, SOD2, ALDH1A1, C2CD4B, AGPAT2, OPRM1, FGF21, HADH, C1QTNF12, G6PC2, ST3GAL5, OLFM4, CCDC80, SSTR2, NUAK2, GPR39, MGAT5B, PPP1R3C, RNF213, GCKR, SCD, ATP2A2, TAC1, GHSR, IGF2BP2, KISS1R, CPT1B, ATP7B, SCTR, SOST, SLC5A2, DBH, BAG1, ZC3H10, SCARB2, ASPSCR1, NPBWR1, GAD2, POMGNT1, PLAAT3, CXCL14, ENPP2, SGMS2, LTB4R, HIF1AN, GPAM, KBTBD2, RIMS2, CDKAL1, GPR68, AGL, GHR, SLC5A1, KLF14, GNMT, SPTLC2, EGFR, ABHD5, HDAC7, IL13RA2, HPRT1, GIP, PTPRS, ATXN1, SLC2A8, SNRPN, DECR1, CAMKK2, SLC2A2, NUCB2, SLC37A4, CA5B, P2RY13, SLC2A1, TRHR, GATM, GNAZ, CES1, GNAI1, APOA2, PON1, MAGEL2, PCK1, SMAD6, ADIPOR1, ZBED3, STEAP4, SLC30A8, CIDEC, GANAB, FMO3, MGMT, ACACB, SIK3, NPC1L1, OBP2B, CHRM3, PIK3R2, PDE3B, CARTPT, PLA2G2E, UTS2B, GLS2, PFKFB1, MST1, C3, MPO, APOA4, CHGA, SYTL4, NDST2, PCTP, FMO5, WDR13, TBC1D4, HTR2C, GPRC6A, TNIK, GLUD1, NT5C2, DGKB, CRBN, UPF2, GPBAR1, FOXO6, HRH3, CACNA1E, USP7, ACVR2A, C1QL3, MBD5, AQP7, CNOT3, CREBZF, GIPR, NOCT, GPAT3, C1QA, UCP2, FGFR4, TERF2IP, KLRB1, SPTLC3, CCK, ADIPOR2, PHGDH, TFE3, NR2C2, GLS, FGF23, MADD, IAPP, BBS12, SRA1, OPA1, UCP3, DNAJC3, PIK3CA, PNPLA2, NDP, SLC22A1, GRB14, TYMP, SSTR5, CRY2, SLC13A5, KCNJ11, LPIN1, ACOT11, ALX3, ACVR2B, SCG5, PER2, PPP1R15A, ITPRID2, ENHO, SLCO1B1, NPPC, GDF15, UPP1, CPE, RPS6KA3, FFAR4, AQP9, PAM, DLGAP3, CNR2, AVPR1A, CYP7A1, EPHX2, CPT1C, LTF, RPH3AL, BCAT2, MAFA, VTCN1, CPT1A, ATP6AP2, INS, SULT2B1, INPP5K, MC4R, ABCC8, FADS1, ADRB3, PAH, VGF, TAS1R2, CREB3L3, SOCS7, FKBP1B, TMEFF2, BTC, AGPAT1, LCLAT1, NTS, PFKFB4, CRTC2, EDN2, SIRT6, SLC22A3, GLIS3, PANK1, WFS1, CEP19, CLCN5, CRHR2, PTP4A3, RHOC, DGAT2, GLYATL3, PCK2, PKM, CCDC3, CTHRC1, GLMP, KMT2B, PECAM1, MBOAT4, ADRA2A, VPS13C, H6PD, IL37, MCU, PTPRN2, GCGR, PDK4, MTNR1B, MPG, PYY, ABCC9, PRKAR1A, SIX1, RAPGEF3, CDO1, RGS16, INSL5, HINT1, PLIN2, GLP1R, GAS7, TFF3, AVP, FABP3, SLC12A1, ICA1, OGT, SLC2A4, MTARC2, NUCKS1, ZBTB20, C1QTNF3, LIPE, NNT, UCN3, GFRA1, ARX, IGFBP1, CA5A, SPHK2, PDIA6, PCSK2, USP2, GBP5, NQO1, SPTLC1, G6PC1

Column: 41598_2024_79150_MOESM19_ESM.xlsx-Activated_upstream_Regulator-Upstream_Regulator
Genes (13): NTRK1, RB1, RCN3, CSF3, TIA1, IKZF1, NFE2L1, WTAP, IKZF3, MLXIPL, APC, CAB39L, NFE2L2

Column: 41598_2024_79150_MOESM19_ESM.xlsx-Inhibited_upstream_Regulator-Upstream_Regulator
Genes (27): FOXC2, REL, YAP1, PTF1A, TSC1, PAX2, TCF7L2, CCAR2, LARP1, BMAL1, CGA, CTNNB1, RICTOR, TP53, TET3, DSCAM, ERG, PNO1, FMR1, CDK6, EIF6, PPP3R1, DSCAML1, SOX2, YBX1, CHKB, CNR1

Column: 41598_2024_79150_MOESM24_ESM.pdf-10-3-HIBCHD
Genes (15): COQ2, LIPT1, HADHA, LRPPRC, GAMT, BCS1L, LIAS, TBC1D24, ACAD9, MTO1, FARS2, COQ9, EARS2, RMND1, HSD17B10

Column: 41598_2024_79150_MOESM24_ESM.pdf-11-MLASA
Genes (5): MPV17, MT-CYB, MTM1, MPC1, PUS1
